Paper: PMC12046036
Source: Rummagene, which extracts columns of genes from supplementary tables. Genes are given as human symbols even where the study used another organism, and not in the table's order.

Column: 41598_2025_59_MOESM7_ESM.docx-0-Gene
Genes (5): FGFR4, GAPDH, LDLR, NR1H4, SLC10A2
